Paper: PMC7985252
Source: Rummagene, which extracts columns of genes from supplementary tables. Genes are given as human symbols even where the study used another organism, and not in the table's order.

Column: Table_1.xlsx-Sheet1-COL13A1
Caption: incorporated in the LASSO regression analysis. The bootstrap univariate regression results are listed in **Supplementary Table 1**  Click here for additional data file
Genes (894): PRSS3, SCN1B, SPATA6, APOBEC3B, H3C10, LGALS3BP, TCN1, DCBLD2, ELAPOR1, BST2, KIT, NRM, ANGPT2, MMP1, IL36A, IRF9, HERC5, FEN1, IFIT1, NID1, NOS1, PTK7, PARP12, NR4A3, APP, L1CAM, CCNB1, GLI3, NPL, FADS1, RSAD2, PDIA5, PLCB4, C1orf115, PMEPA1, GPR4, COL4A6, ACTG2, APBB2, WFDC2, ALDH6A1, GFPT2, SLC44A4, APOE, F2RL1, TNFRSF8, PDLIM7, IL7R, GPD1L, NFE2L3, CALB1, GDF15, PDZRN3, MAP2K6, SPAG5, CHST2, COL16A1, GTSE1, SLC39A8, TONSL, CTSZ, MFGE8, CRISPLD2, IFI35, KRT7, SLC16A1, GADD45G, PODNL1, MAGEA11, ITGB4, CD109, TENM3, KRT4, LPAR3, CGREF1, ADGRG6, PDK4, CTSK, TK1, ADGRE1, CREB3L1, CCN4, CNGB1, H2AC11, GFRA1, CD55, ZNF253, COL4A2, PITX1, FST, NCF2, KIF18A, SNAPC1, CENPA, CTSL, TNNC1, KIF23, TMPRSS2, TF, KCNK5, PHACTR3, TRIM2, SGCG, EPHB6, COL11A1, CCNE2, SAMD9, NMI, TJP3, HOXB7, KIF4A, ADA, PLAU, PANX1, EMP1, IFITM1, TAP1, TM7SF2, NUCB2, H4C9, TGFBR3, ATF3, SMC4, GNB5, HSPA12A, ACP3, SPHK1, USP18, ARG2, GPX8, OGFRL1, IFIH1, PDCD1LG2, CAV1, LAPTM5, PHKA1, SOBP, LIMCH1, SMPD2, MANBA, ITGAM, MGAT4A, SPAG4, GFI1, CD248, CA2, PCSK1, IFI6, ANKRD29, MAD2L1, ADTRP, TCHH, HIC1, CLMB, FA2H, ID2, PYGL, RGS4, STARD4, H4C8, RAB31, GOT1, DBF4B, OLFML2A, SIDT1, DOK5, CCR1, COL3A1, TSPAN12, EPSTI1, MANSC1, FADS2, NUDT11, PGPEP1, RYR1, PLLP, TREM2, CCNF, LAMA3, RAD51AP1, SLC2A1, PSCA, CKM, FNDC3B, PBX1, EXPH5, CADPS2, EHF, COL5A1, RECQL, RAC2, TFPI2, SLC16A2, PRSS23, MUC5AC, TLR8, FBN2, CLDN4, CDKN2A, CACNA2D3, PLAC1, CADM1, PDCD4, SGIP1, PCDH17, FBN1, LONRF1, C3AR1, LRG1, CCNA1, TMEM158, PHYH, PRKAA2, TGM1, QPCT, APOD, CD24, CTTN, CYP26B1, TYRO3, SPP1, OLR1, TSPAN1, MYOM2, EEF1A2, DMD, TNS2, F5, SMAGP, CDH13, MSMB, GJA1, SHROOM3, S100A14, DHRS9, TCF19, ECT2, LPL, LILRB1, RAG1, SLCO5A1, PILRA, ZNF185, CXCL14, EIF2AK2, GBP1, COL1A1, PITX2, SP100, IL12RB2, ADGRB2, SACK1E, EN2, ENTREP1, ABLIM1, CRAT, IFIT2, SELENBP1, WDHD1, FOXP3, LAG3, BCAM, GMNN, SNX10, PTPRN2, TFF3, RHOU, CHST11, CENPE, ACTA1, ENO2, TPM1, ITGB6, COTL1, TINAGL1, USP13, PLAC8, MCM4, COBL, GGTA1, RBP1, TGFB1I1, OPN3, GSDME, FN1, FANCA, GNAL, COL2A1, SLC17A9, EGFR, ANO1, LAMP3, NELL2, RHEBL1, ZNF43, ZSCAN18, FRZB, MYO10, MACROD1, SLC2A6, GABRE, ABCA1, SMARCD3, FCGBP, MAGIX, GAS7, NT5E, VCAN, MYH2, MMD, ANGPTL1, SLC16A6, RTP4, SIX2, FAP, EPB41L1, CKS2, SULF1, CSTA, CAVIN2, HROB, ATP8A1, PSMB9, MT1X, NMU, IGFBP7, PLS1, BUB1B, MMP28, SLC22A4, DRAM1, ATOH8, COL5A3, SLPI, COL5A2, ANXA1, IL15RA, ELF3, CEACAM1, STAT4, NAV3, SLC16A7, HBA2, PGGHG, CCNE1, IRF7, MB, LOXL1, MMP11, FOXF2, DUSP1, ADAMTS6, PLN, NREP, DDX60L, SAMD5, SERPINB13, PARM1, TRIB3, ZBP1, IGFBP6, GLUL, KCNQ1, VTCN1, CLTCL1, CD36, SPRR2B, AGL, ITPR3, ACADM, KCNJ12, CLMN, CAPN3, ADAM8, CYP27A1, TH, SEMA3G, KCNN4, DSCAM, MGP, ADAM12, CDC25B, AGR2, RASL11B, MITF, GPX3, KRT17, NCAPG2, PPARG, MYBL1, GULP1, WFDC12, MAOB, P3H2, OSR2, C3orf52, CTSC, SPRR2A, RFC4, TMT1A, SPAG16, MICAL2, HMMR, GPNMB, TNFSF15, STEAP1, FOS, ATP1A2, PSTPIP1, LOX, CAVIN3, CCL11, PLK4, MYO7B, MXRA8, AXL, OAS2, F8, CLCA4, CFAP184, GAMT, UGP2, RRM2, SLC7A2, CEACAM6, PDE4D, IFI44L, LRRC15, SPRR3, GALNT12, SFXN3, AMIGO2, GLIPR1, ISG15, MMRN1, RUNDC3A, PRKAR2B, TGFBI, ARC, CSPG4, PLA2G7, MYL3, PTPRK, SLC12A2, H2AC8, EPB41L4A, MEIS2, E2F1, NGF, STIL, LRRC17, NYNRIN, HOXD11, PEG3, SUCLG2, CAP2, TPBG, STX2, TMEM47, ID4, DNA2, IL33R, MXRA5, AOX1, CLEC4A, TNXB, PTGS2, PPL, ATP8B3, CYSLTR1, LIMD2, FJX1, MMP3, BTG2, SCNN1A, STC1, COX6B2, DUSP5, EGLN3, LY6E, DEGS2, PDGFD, BTBD19, RHCG, RFTN1, PLXNC1, MAGEA6, ELF5, ATP2A3, CBLB, LDB3, PLXNA1, GLS, MFAP2, GREM1, KAZN, CCNB2, MICB, ANXA9, AJAP1, TYROBP, DPT, CX3CR1, EFHD1, SCG5, TNFRSF9, PLA2G4C, CLEC7A, HAPLN1, ECM1, NR4A1, LTBP2, TMEM40, FZD6, BUB1, PLCL1, SUSD4, NRIP3, EPS8L1, CAPN5, S100A9, COL7A1, CLSPN, MX1, APOC1, WNT7A, BMP8B, BPGM, BMPR1B, CACNA2D1, FHL1, SH3BGRL2, XK, CD300A, PLOD2, FAM107B, ACOT9, KRT13, STRA6, RAB3B, GLT8D2, LPXN, B4GALNT1, COL6A2, CDKN3, PDGFA, KRT34, SERPINE1, ZNF281, KCNMB1, ASF1B, HAUS8, AZGP1, DPP4, PON3, HOXD8, CRY2, KLK11, PTN, LGALS1, CALD1, MYO7A, LAMA1, KAT2B, ATP6V1B1, VGLL3, SEC14L2, TFCP2L1, HOXB2, PROM1, SCRN1, NEBL, TTK, MMP17, MGLL, FOXA1, AGRN, FAM3B, OCLN, KLK12, IL24, RAB25, KLF7, BGN, GDPD2, STC2, TIMP1, ABCC2, MSN, GRAMD1B, ITGA5, CENPK, SLC60A1, ROR2, HBEGF, RIGI, FNDC4, LTBP1, LYRM9, SLC7A5, LFNG, SULT1E1, DEPDC1, DYRK1B, SSBP2, PROC, COL4A1, TLE2, ARRDC4, TMOD1, HSPB8, DTL, KLK1, FMNL2, TNNT1, MMP9, POSTN, RETREG1, PCDH1, FRY, MAL, HKDC1, NDRG1, FRAS1, AHR, LAMC1, PLCL2, STX1A, ACKR3, SESN1, PTHLH, PADI2, CSF2, H2BC5, IFIT3, TMEM8B, KIAA1549L, COL1A2, BASP1, ELF4, SATB1, EPHX1, RBM47, BIRC5, LRP8, RPL39L, GNG7, OAS3, COL8A2, RAI14, RND1, SVIL, CYP2C18, MYO5B, CXCR2, SPECC1, TNFRSF12A, GDPD3, SPOCK1, ABCA7, RENBP, FCGR3B, CRYAB, CLDN7, TNFSF9, NCALD, PRIM2, AEBP1, MSR1, LAMC2, RRAS2, NDRG2, RPS6KA5, TNFSF10, ORC6, C1QL1, EGR1, SERPINA1, ATP6V0A4, RCAN2, COL17A1, MCM2, FKBP10, PLBD2, OIP5, EXT1, KAZALD1, ANKRD6, CYP27B1, FLNC, PTGFR, TMEM45B, ICAM1, DBNDD1, UBE2C, GUCY1B1, NBEA, EGFL6, PLXND1, EPHA2, PSRC1, SARM1, GNE, PPARGC1A, NTSR1, FADS3, P4HA2, SLC29A2, RAI2, ALDH5A1, IFI27, TNFAIP6, ESM1, NDC80, RRAGD, PRDX2, HMGA2, TOX, COL6A1, IL11, AQP3, ALDH1A1, TNC, LPIN1, SLC52A2, CHST15, KRT23, SNAI1, IGF2BP2, ITGA6, ABCA4, ADAMDEC1, SLC1A1, S100A8, PLSCR1, NCAPG, TFEC, LHX1, PGM1, UBE2L6, CHL1, PPFIBP2, XAF1, CDC45, TRPM2, LOXL2, RAD54B, PPP1R3F, ETS1, CALHM5, CAPN6, FMO2, PLEKHB1, CHST3, SIRPA, SLC19A2, EXO1, LAMB3, ACP5, AK1, ST3GAL5, PTGDS, PKIA, HTR7, MT1F, CLIC3, TLCD4, DDX60, IL1A, SERPINE2, IGFBP3, TRIM54, SCARA3, RGS20, SYNDIG1, KRT76, ADAM10, NOX4, WIPF1, TRIO, EPHX2, EMP3, TTC9, TRPV2, NNT, RASD1, EPHX3, HOXC13, VEGFC, ADGRE2, ELOVL6, MINPP1, ISOC1, CYP4B1, CHN1, MYH7, ACADS, HEG1, HS3ST1, TMED3, FABP3, SDS, LCN2, SMCO4, SLC25A23, IFI44, SOX11, HAS2, NTM, CRCT1, TBX3, SH2D2A, COL8A1, S100A1, PSORS1C1, GPRC5B, MYO5A, LY96, MAML3, ITGAX, RDH16, PIEZO1, KYNU, HPGD, P4HA1, AMOT, NCAPH, FAM174B, DLGAP5, PCDH7, OAS1, GINS4, PRR15L, MMP14, GK, ULBP2, EGR3, CEACAM5, SPRR1A, MEST, FZD2, SP110, ZNF750, KLF4, SASH1, PRC1, OASL, CYP2J2, INHBA, MYB, STON1, MYF6, CAND2, ADAM19, TOR4A, MYOM1, JAG1, PGF, NUAK1, KIF13B, C1orf210, SLC19A1, LAMB1, GYPC, CTNNAL1, ATP2A1, CLCN4, MX2, DHX58, PPP1R3C, SNTB1, MMP10, PMEL, VILL, FSTL1, SLAMF8, SH3GL3, STK17A, ITGA3, RASAL1, ACHE, DUSP2, DTNA, BLNK, EYA4, BEX4, ENPP4, CDH11, CLEC3B, HTRA1, ETV1, PKDCC, DHRS2, GADD45B
